Paper: PMC13396739
Source: Rummagene, which extracts columns of genes from supplementary tables. Genes are given as human symbols even where the study used another organism, and not in the table's order.

Column: mmc1.xlsx-250ng-30SPD-Protein_Name
Genes (462): ABCD2, ACAA1, ACAT1, ACLY, ACOT9, ACSL4, ACTB, ACTC1, ACTG1, ACTN1, ACTN4, ADAR, ADH5, ADRM1, AHCY, AHSA1, AHSG, AIFM1, AIMP1, AIMP2, ALDH18A1, ALDOA, ALDOC, ALYREF, ANXA1, ANXA2, ANXA3, ANXA5, AP2A1, AP2B1, APEX1, API5, APOA1, ARCN1, ARF3, ARF4, ARL1, ARPC4, ARPC5, ASNS, ASPH, ATP5ME, ATP5MG, ATP5PD, ATP5PF, ATP5PO, BANF1, BASP1, BCAP31, BLVRB, BTAF1, BTF3, BUB3, C1QBP, C6orf58, CALM1, CALR, CALU, CAND1, CAP1, CAPG, CAPZB, CBR1, CBX3, CCN6, CCT6A, CD44, CD55, CD59, CD63, CDC37, CDC42, CELF1, CISD1, CLIC1, CNBP, CNPY2, COPA, COPB1, COPZ1, COX5A, COX5B, CPNE1, CRIP1, CSDE1, CSE1L, CSRP1, CUTA, CYB5B, CYCS, DAD1, DDB1, DDOST, DDX17, DDX21, DDX3X, DDX5, DECR1, DEK, DHX15, DHX9, DKC1, DLD, DNPH1, DUT, EBNA1BP2, EBP, ECI1, EDF1, EEF1A1, EEF1B2, EEF1D, EEF1G, EEF2, EIF1, EIF2A, EIF3A, EIF3B, EIF3D, EIF3E, EIF3F, EIF3G, EIF3H, EIF3J, EIF3K, EIF3L, EIF3M, ELAVL1, ELOC, ENSA, ERH, ERP29, ESYT1, ETFA, ETFB, EWSR1, FAS, FDPS, FEN1, FKBP2, FKBP3, FKBP4, FLNA, FLNB, FLOT1, FOLR1, FSCN1, FUBP1, FUS, G3BP1, G6PD, GANAB, GAR1, GCN1, GCSH, GET3, GFM1, GGT7, GLOD4, GLRX3, GNAI3, GNL3, GPRC5A, GPX1, GRHPR, GSTK1, GSTM3, GSTO1, H1-0, H1-10, H2AZ2, HACD3, HADHA, HADHB, HBD, HCFC1, HDGF, HINT1, HLA-B, HLA-C, HM13, HMGA1, HMGB1, HMGB2, HMGB3, HMGN1, HNRNPC, HNRNPD, HNRNPF, HNRNPK, HNRNPL, HNRNPM, HNRNPR, HNRNPU, HPRT1, HSD17B10, HSPA9, HSPB1, HYOU1, IDH3A, IL18, ILF2, ILF3, IPO4, IPO5, IPO7, IPO9, ITIH2, ITIH3, ITIH4, KHSRP, KPNB1, KRT7, KRT8, KYNU, LAMP1, LASP1, LDHA, LDHB, LMAN1, LMAN2, LMNA, LMNB1, LSM3, LSM5, MAL2, MAP4, MATR3, MCM2, MCM3, MCM4, MCM5, MCM6, MCM7, MESD, MGST1, MIF, MLEC, MT-ATP6, MT-CO2, MT-CYB, MTCH2, MTPN, MYDGF, MYH9, MYL6, MYO1E, MYO1G, MYO9A, NAMPT, NASP, NAT10, NCBP1, NEDD8, NIT2, NME1, NME2, NNMT, NOLC1, NONO, NOP56, NOP58, NPM1, NPM3, NQO1, NSUN2, NUDC, NUDT21, NUDT5, NUTF2, OLA1, OR1M1, OSTC, OTUB1, OXSR1, P4HB, PA2G4, PABPC1, PABPC4, PABPN1, PAIP1, PARK7, PARP1, PCBP1, PCBP2, PCNA, PDCD5, PDCD6, PDIA3, PDIA4, PDIA6, PDXK, PEBP1, PEPD, PFDN2, PGAM1, PGK1, PHB1, PHB2, PHF5A, PHGDH, PLEC, PLIN3, PLP2, PODXL, POSTN, PPIA, PPIB, PPP1CA, PPP1CB, PRDX1, PRDX2, PRDX3, PRDX4, PRDX5, PRDX6, PRKDC, PRMT1, PRPF19, PRPS1L1, PSMD1, PSMD2, PSMD4, PSMD6, PSME1, PSME2, PSME3, PTBP1, PTGES, PTGR1, PTMA, PTMS, PUF60, RAB14, RAB1B, RAB2A, RAB3D, RAB5C, RAB7A, RAC1, RACK1, RALY, RAN, RAP1B, RBBP7, RBM14, RBM25, RBM39, RBM5, RBMX, RCC2, RCN1, REEP5, RGS11, RHOC, RPL14, RPN1, RPN2, RTCB, RTN3, RTN4, RTRAF, S100A6, S100P, SAFB2, SAR1A, SARNP, SBDS, SCD, SCN2A, SDHA, SDHB, SEC13, SET, SF3B1, SF3B2, SF3B3, SF3B6, SFPQ, SKP1, SND1, SNRPA, SNRPD1, SNRPD2, SNRPD3, SNX2, SPAG1, SPCS3, SPTBN1, SRP14, SRRM1, SRRT, SRSF1, SRSF2, SRSF3, SRSF6, SRSF7, SRSF9, SSBP1, SSRP1, STIP1, STMN1, STRAP, SUMO2, SURF4, SYK, SYNC, TECR, TFAM, TFG, TFRC, TGM2, THOP1, THRB, TIA1, TIMM13, TKFC, TKT, TLN1, TMED2, TMED9, TNPO1, TOMM22, TOMM40, TOP1, TOP2A, TPD52, TPD52L2, TPM3, TPM4, TPP1, TPT1, TRA2B, TRAP1, TRIM28, TSFM, TUFM, TWF1, TXNRD1, U2AF2, UBA1, UBE2I, UBE2M, UBE2N, UFM1, UQCRB, UQCRC2, UQCRH, VAPA, VAT1, VBP1, VCL, VDAC1, VDAC2, VDAC3, VPS35, VTA1, WDR1, WDR77, XPOT, XRCC5, XRCC6

Column: mmc1.xlsx-500ng-30SPD-Protein_Name
Genes (603): ABCD2, ABCF1, ABCF3, ACAA1, ACAT1, ACLY, ACOT7, ACOT9, ACSL4, ACTB, ACTC1, ACTG1, ACTN1, ACTN4, ADAR, ADH5, ADRM1, AGTRAP, AHCY, AHSA1, AHSG, AIFM1, AIMP1, AIMP2, ALDH18A1, ALDOA, ALDOC, ALG3, ALYREF, ANXA1, ANXA11, ANXA2, ANXA3, ANXA5, AP1G1, AP2A1, AP2B1, APEH, APEX1, API5, APMAP, APOA1, ARCN1, ARF3, ARF4, ARL3, ARL8A, ARPC3, ARPC4, ARPC5, ASNS, ASPH, ATP5ME, ATP5MG, ATP5PD, ATP5PF, ATP5PO, BAG2, BANF1, BASP1, BCAP31, BLVRB, BOLA2, BTAF1, BTF3, BTG3, BUB3, C1QBP, C6orf58, CALM1, CALR, CALU, CAND1, CAP1, CAPG, CAPZB, CBR1, CBX3, CBX5, CCAR2, CCN6, CCT6A, CD44, CD55, CD59, CD63, CD9, CDC37, CDC42, CDV3, CHTOP, CIRBP, CISD1, CKAP5, CLIC1, CLIC4, CMC2, CNBP, CNDP2, CNIH4, CNPY2, COASY, COPA, COPB1, COPB2, COPE, COPG1, COPZ1, COX17, COX5A, COX5B, COX6C, CPNE1, CPNE3, CPT1A, CRIP1, CSE1L, CSN3, CSRP1, CSTF2, CSTF3, CUTA, CYB5B, CYCS, DAD1, DCTN2, DDB1, DDOST, DDX1, DDX17, DDX21, DDX3X, DDX46, DDX5, DDX54, DDX6, DECR1, DEK, DERL1, DHX15, DHX9, DKC1, DLD, DNM1L, DNPH1, DPM1, DPP3, DUT, EBNA1BP2, EBP, ECH1, ECI1, ECI2, EDF1, EEF1A1, EEF1B2, EEF1D, EEF1G, EEF2, EHD1, EIF1, EIF2A, EIF3A, EIF3B, EIF3D, EIF3E, EIF3F, EIF3G, EIF3H, EIF3I, EIF3J, EIF3K, EIF3L, EIF3M, ELAVL1, ELOB, ELOC, EMD, ENSA, ERH, ERP29, ESYT1, ETFA, ETFB, EWSR1, FAS, FDPS, FEN1, FKBP2, FKBP3, FKBP4, FLNA, FLNB, FLOT1, FLOT2, FOLR1, FSCN1, FUBP1, FUBP3, FUS, G3BP1, G3BP2, G6PD, GALK1, GANAB, GAR1, GCN1, GCSH, GET3, GFM1, GHITM, GLOD4, GLRX3, GMFB, GNAI3, GNL3, GNPNAT1, GON7, GPRC5A, GPX1, GRHPR, GSTK1, GSTM3, GSTO1, H1-0, H1-10, H2AZ1, HACD3, HACL2, HADHA, HADHB, HARS1, HBD, HCFC1, HDGF, HINT1, HLA-B, HLA-C, HM13, HMGA1, HMGB1, HMGB2, HMGB3, HMGN1, HMGN5, HNRNPC, HNRNPD, HNRNPF, HNRNPK, HNRNPL, HNRNPM, HNRNPR, HNRNPU, HPRT1, HSD17B10, HSPA9, HSPB1, HTRA1, HUWE1, HYOU1, IDH3A, IL18, ILF2, ILF3, IPO5, IPO7, IPO9, ITIH2, ITIH3, ITIH4, KHSRP, KIF5B, KPNB1, KRABD3, KRT7, KRT8, KYNU, LAMP1, LAMP2, LASP1, LDHA, LDHB, LMAN1, LMAN2, LMNA, LMNB1, LSM2, LSM3, LSM5, MAK, MAL2, MAP4, MAT2B, MATR3, MCM2, MCM3, MCM4, MCM5, MCM6, MCM7, MCTS1, MGST1, MGST2, MIF, MLEC, MOGS, MRI1, MT-ATP6, MT-CO2, MT-CYB, MTAP, MTCH2, MTDH, MTPN, MTREX, MYDGF, MYG1, MYH9, MYL6, MYO1C, MYO1G, NAMPT, NASP, NCBP1, NEDD8, NELFB, NHP2, NIT2, NME1, NME2, NMT1, NNMT, NOLC1, NONO, NOP2, NOP56, NOP58, NOSIP, NPM1, NPM3, NQO1, NSDHL, NSUN2, NUDC, NUDT21, NUDT5, NUP93, NUTF2, OLA1, OR1M1, OSTC, OTUB1, OXSR1, P4HB, PA2G4, PABPC1, PABPC4, PABPN1, PARK7, PARP1, PBRM1, PCBP1, PCBP2, PCNA, PDCD5, PDCD6, PDIA3, PDIA4, PDIA6, PDXK, PEBP1, PELP1, PEPD, PFDN1, PFDN2, PFDN5, PFDN6, PGAM1, PGK1, PGM1, PHB1, PHB2, PHF5A, PHGDH, PLEC, PLIN3, PLOD1, PLOD3, PLP2, PODXL, PON2, POSTN, PPIA, PPIB, PPIC, PPIF, PPM1G, PPME1, PPP1CA, PPP1CB, PQBP1, PRDX1, PRDX2, PRDX3, PRDX4, PRDX5, PRDX6, PRKDC, PRMT1, PROCR, PRPF19, PRPS2, PRRC1, PSIP1, PSMD2, PSMD3, PSMD4, PSMD5, PSMD6, PSME1, PSME2, PSME3, PSMG1, PTBP1, PTGES, PTGR1, PTMA, PTMS, PUF60, PYGL, RAB10, RAB14, RAB1B, RAB21, RAB2A, RAB5C, RAB7A, RAC1, RACK1, RALA, RALY, RAN, RAP1B, RAPH1, RBBP7, RBM14, RBM25, RBM39, RBM5, RBM8A, RBMX, RCC1, RCC2, RCN1, REEP5, RFC4, RGS11, RHOC, RP2, RPL14, RPN1, RPN2, RRS1, RTCB, RTN3, RTN4, RTRAF, S100A6, S100P, SAFB2, SAR1A, SARNP, SBDS, SCD, SCN2A, SCP2, SDHA, SDHB, SEC13, SELENOI, SERPINF2, SET, SF3A1, SF3B1, SF3B2, SF3B3, SF3B6, SFPQ, SKP1, SLC25A6, SLIRP, SLTM, SND1, SNRPA, SNRPD1, SNRPD2, SNRPD3, SNX1, SPAG1, SPCS2, SPCS3, SPTBN1, SQOR, SRP14, SRP54, SRPRB, SRRM2, SRRT, SRSF1, SRSF2, SRSF3, SRSF6, SRSF7, SRSF9, SSBP1, SSRP1, STIP1, STMN1, STOM, STRAP, SUMO1, SUMO2, SURF4, SYK, SYNC, TAF15, TBCA, TCEA1, TECR, TES, TFAM, TFG, TFRC, TGM2, THOC2, THOP1, THRB, TIA1, TIMM13, TIMM44, TKFC, TKT, TLN1, TMA7, TMED2, TMED5, TMED9, TMOD2, TMOD3, TMX1, TNPO1, TOMM22, TOMM34, TOMM40, TOP1, TOP2A, TOP2B, TPD52, TPD52L2, TPM3, TPM4, TPP1, TPR, TPT1, TRA2B, TRAP1, TRIM28, TSPO, TUFM, TWF1, TXNL1, TXNRD1, TXNRD2, U2AF1, U2AF2, UBA1, UBE2I, UBE2M, UBE2N, UCHL3, UFM1, UGDH, UQCRB, UQCRC1, UQCRC2, VAPA, VAPB, VAT1, VBP1, VCL, VDAC1, VDAC2, VDAC3, VPS29, VPS35, VTA1, WDR1, WDR36, XPO1, XPO5, XPOT, XRCC5, XRCC6

Column: mmc1.xlsx-1000ng-30SPD-Protein_Name
Genes (679): ABCD2, ABCF1, ABCF2, ABCF3, ACAA1, ACAT1, ACLY, ACOT7, ACOT9, ACSL4, ACTB, ACTC1, ACTG1, ACTN1, ACTN4, ADH5, ADRM1, AGPS, AHCY, AHSA1, AHSG, AIFM1, AIMP1, AIMP2, ALDH18A1, ALDOA, ALDOC, ALG3, ALYREF, ANXA1, ANXA11, ANXA2, ANXA3, ANXA4, ANXA5, ANXA7, AP1G1, AP1M1, AP2A1, AP2B1, AP2M1, APEH, APEX1, API5, APMAP, APOA1, ARCN1, ARF3, ARF4, ARF6, ARL3, ARL8A, ARPC2, ARPC3, ARPC4, ARPC5, ASNS, ASPH, ATP5ME, ATP5MG, ATP5PD, ATP5PF, ATP5PO, B3GALT4, BANF1, BASP1, BCAP31, BLVRB, BOLA2, BTAF1, BTF3, BTG3, BUB3, BUD31, C1QBP, C6orf58, CALM1, CALR, CALU, CAND1, CAP1, CAPG, CAPZB, CBR1, CBX3, CBX5, CCAR2, CCN6, CCT6A, CD44, CD55, CD59, CD63, CD9, CDC37, CDC42, CDV3, CELF1, CERS2, CHD4, CHTOP, CIRBP, CISD1, CISD2, CKAP4, CKAP5, CLIC1, CLIC3, CLIC4, CMBL, CMC2, CNBP, CNDP2, CNIH4, CNN2, CNPY2, COASY, COPA, COPB1, COPB2, COPE, COPG1, COPZ1, COTL1, COX17, COX20, COX5A, COX5B, COX6C, CPNE1, CPNE3, CPSF6, CPT1A, CSDE1, CSE1L, CSRP1, CSTF3, CTSA, CUTA, CYB5B, CYCS, DAD1, DCTN2, DDB1, DDB2, DDOST, DDX1, DDX17, DDX21, DDX3X, DDX46, DDX5, DDX6, DECR1, DEK, DERL1, DHX15, DHX9, DKC1, DLD, DNM1L, DNPH1, DPM3, DPP3, DUT, EBNA1BP2, EBP, ECH1, ECI1, ECI2, EDF1, EEF1A1, EEF1B2, EEF1D, EEF1G, EEF2, EIF1, EIF2A, EIF3A, EIF3B, EIF3D, EIF3E, EIF3F, EIF3G, EIF3H, EIF3I, EIF3J, EIF3K, EIF3L, EIF3M, ELAVL1, ELOC, EMD, ENSA, ERH, ERMP1, ERO1A, ERP29, ERP44, ESYT1, ESYT2, ETFA, ETFB, EWSR1, FAHD1, FAS, FBXO22, FDPS, FEN1, FGFR2, FKBP2, FKBP3, FKBP4, FLNA, FLNB, FLOT1, FLOT2, FMR1, FOLR1, FSCN1, FUBP1, FUS, G3BP1, G6PD, GANAB, GAR1, GCHFR, GCN1, GCSH, GET3, GFM1, GLOD4, GLRX3, GMFB, GNAI3, GNL1, GNL3, GNPNAT1, GNS, GON7, GPRC5A, GPX1, GPX3, GRHPR, GSTK1, GSTM3, GSTO1, GTF2I, H1-0, H1-10, H2AZ1, HACD3, HADHA, HADHB, HARS1, HAT1, HBD, HCCS, HCFC1, HDGF, HEXB, HINT1, HLA-B, HLA-C, HM13, HMGA1, HMGB1, HMGB2, HMGB3, HMGN1, HMGN5, HMOX2, HNRNPC, HNRNPD, HNRNPF, HNRNPK, HNRNPL, HNRNPM, HNRNPR, HNRNPU, HPRT1, HSD17B10, HSPA9, HSPB1, HTRA1, HUWE1, HYOU1, IDH3A, IKBIP, IL18, ILF2, ILF3, IPO4, IPO5, IPO7, IPO9, ITIH2, ITIH3, ITIH4, ITPR3, JAGN1, KHSRP, KIF5B, KPNB1, KRT7, KRT8, KTN1, KYNU, L1CAM, LAMP1, LAMP2, LASP1, LDHA, LDHB, LETM1, LMAN1, LMAN2, LMNA, LMNB1, LSM2, LSM3, LSM4, LSM5, MAL2, MANF, MAP4, MAPK1, MAT2B, MATR3, MBNL2, MCM2, MCM3, MCM4, MCM5, MCM6, MCM7, MCTS1, MESD, MGST1, MIF, MLEC, MOB1B, MOGS, MPI, MT-ATP6, MT-CO2, MT-CYB, MTA2, MTAP, MTCH2, MTPN, MYDGF, MYG1, MYH9, MYL6, MYO1E, MYO1G, NAA16, NAMPT, NASP, NAT10, NCBP1, NCEH1, NEDD8, NHP2, NIT2, NME1, NME2, NMT1, NNMT, NOC3L, NOLC1, NOMO3, NONO, NOP2, NOP56, NOP58, NOSIP, NPM1, NPM3, NQO1, NSDHL, NSUN2, NUCB2, NUCKS1, NUDC, NUDT21, NUDT5, NUP93, NUTF2, OLA1, OR1M1, OSTC, OTUB1, OXA1L, OXSR1, P4HB, PA2G4, PABPC1, PABPC4, PABPN1, PAF1, PAFAH1B1, PAIP1, PARK7, PARP1, PBK, PCBP1, PCBP2, PCNA, PDCD4, PDCD5, PDCD6, PDIA3, PDIA4, PDIA6, PDXK, PEBP1, PEPD, PFDN1, PFDN2, PFDN5, PFDN6, PGAM1, PGK1, PGM1, PHB1, PHB2, PHGDH, PLEC, PLIN3, PLOD3, PLP2, PMM2, PNPT1, PODXL, POLR1C, POSTN, PPIA, PPIB, PPIF, PPIL1, PPM1G, PPME1, PPP1CA, PPP1CB, PPP1R3A, PRDX1, PRDX2, PRDX3, PRDX4, PRDX5, PRDX6, PRKDC, PRMT1, PRPF19, PRPF3, PRPS1, PSIP1, PSMD1, PSMD2, PSMD3, PSMD4, PSMD5, PSMD6, PSME1, PSME2, PSME3, PSMG1, PTBP1, PTGES, PTGR1, PTMA, PTMS, PTPA, PUF60, PYGL, PYM1, RAB10, RAB14, RAB1A, RAB1B, RAB2A, RAB5C, RAB6A, RAB7A, RAB8A, RAB9A, RAC1, RACK1, RALA, RALY, RAN, RAP1A, RAP1B, RBBP7, RBM14, RBM25, RBM39, RBM4B, RBM5, RBM8A, RBMX, RCC1, RCC2, RCN1, REEP5, RER1, RFC4, RFC5, RGS11, RHEB, RHOC, RNPS1, RO60, RP2, RPL14, RPN1, RPN2, RRP12, RRS1, RTCB, RTN3, RTN4, RTRAF, S100A6, S100P, SACM1L, SAE1, SAFB, SAR1A, SARNP, SBDS, SCD, SCN1A, SCN2A, SCP2, SDHA, SDHB, SEC13, SERPINF1, SERPINF2, SET, SF3A1, SF3A2, SF3A3, SF3B1, SF3B2, SF3B3, SF3B4, SF3B5, SFPQ, SKP1, SLC25A6, SLIRP, SLTM, SMC3, SMU1, SND1, SNRPA, SNRPD1, SNRPD2, SNRPD3, SNX1, SNX12, SPAG1, SPCS1, SPCS2, SPCS3, SPTBN1, SQOR, SRP14, SRP68, SRPRB, SRRM1, SRRM2, SRRT, SRSF1, SRSF2, SRSF3, SRSF6, SRSF7, SRSF9, SSBP1, SSRP1, STIP1, STMN1, STOM, STRAP, STT3A, SUGP2, SUMO2, SURF4, SYK, SYNC, TAF15, TBCA, TCEA1, TECR, TFAM, TFG, TFRC, TGM2, THOC2, THRB, TIA1, TIMM13, TIMM44, TIMM50, TIMP1, TKFC, TKT, TLN1, TMA7, TMED2, TMED9, TMOD2, TMOD3, TMX1, TNPO1, TOMM22, TOMM34, TOMM40, TOMM6, TOP1, TOP2A, TPD52, TPD52L2, TPM2, TPM3, TPM4, TPP1, TPR, TPT1, TRA2B, TRAP1, TRIM28, TRIR, TRNT1, TSFM, TSN, TTC38, TUFM, TWF1, TXNL1, TXNRD1, U2AF1, U2AF2, UBA1, UBE2I, UBE2M, UBE2N, UBE2Z, UCHL3, UFM1, UGDH, UQCRB, UQCRC1, UQCRC2, URM1, USO1, VAMP2, VAPA, VAPB, VAT1, VBP1, VCL, VDAC1, VDAC2, VDAC3, VPS35, VTA1, WDR1, WDR77, XPO1, XPO5, XPOT, XRCC5, XRCC6
